Paper: PMC6476409
Gene lists read by software from the paper's tables and supplementary files (Rummagene). Names were converted to human gene symbols, whatever the organism studied; row order is not kept.

Column: medscimonit-25-2658.nxml--Gene
Caption: described earlier. The primers for the genes involved in this analysis are listed in **Table 2**  Primers sequences used for RT-PCR of RAW264.7TNFαIL-6IL-10BMP2TGFβ1GAPDH
Genes (5): BMP2, GAPDH, IL10, IL6, TNF
